Gene lists read by software from the paper's tables and supplementary files (Rummagene). Names were converted to human gene symbols, whatever the organism studied; row order is not kept.

Genes (11): ATP5PF, F10, F11, F12, F2, F3, F5, F7, F8, F9, MAMLD1
Column: AJPA-177-669.nxml--Nr
Caption: and an anthropometric tape measure (Holtain LTD Harpenden Anthropometric tape). Table 2 and Figure **3**  Fibular measurements and indices, both obtained by anthropological literature, and specifically designed for this studyF1F2F3F4F5F6F7F8F9F10F11F12F13F14F15F16F17F18F19F20F21

Paper: PMC9299160
